Paper: PMC2694677
Gene lists read by software from the paper's tables and supplementary files (Rummagene). Names were converted to human gene symbols, whatever the organism studied; row order is not kept.

Column: msb200927-s4.xls-Sheet1-Supplementary_Table_III
Caption: Supplementary table S3
Genes (33): DYNLL1, GDA, LRP1, GRIK5, DLG2, GRIK2, SYNGAP1, SHANK1, DLG3, DLGAP2, KCNJ4, GRIN2B, CIT, KCNA1, CACNG2, KCNA2, NLGN3, GRIN2A, DLGAP4, DLGAP3, GRIN2C, GRIN2D, BEGAIN, KCNA3, KCNA4, DLGAP1, GRIN1, ATP2B4, KCNJ10, NLGN2, DLG1, ADAM22, ATP2B2
